Paper: PMC4186784
Source: Rummagene, which extracts columns of genes from supplementary tables. Genes are given as human symbols even where the study used another organism, and not in the table's order.

Column: pone.0108411.s009.xlsx-Foglio1-Table_S6_Potential_validated_targets
Caption: of 139 and 78 down- and up-modulated mRNAs in control myogenesis (potentially “validated” target, **Table S6**)  Potentially “validated” targets. List of predicted target genes of miRNAs modulated in control myogenesis, filtered on GSE26061 [9] and GSE26145 [10].(XLSX)  Click here for additional data file
Genes (139): ADAMTS6, ANPEP, ARHGAP11A, ARHGAP18, ARL6IP6, ATAD2, ATOH8, BLM, BRIP1, BUB1B, C1QBP, CAPN5, CARHSP1, CCBE1, CCNA2, CCND1, CD44, CD68, CDCA8, CENPF, CEP128, CEP55, CHEK1, CKAP2L, CKS2, COTL1, DCBLD2, DCLRE1B, DEPDC1, DEPDC1B, DIAPH3, DOCK5, ELK3, ELL2, ERO1A, EXOSC2, EXOSC9, FAM111B, FANCB, FPR1, FRMD3, FXYD5, GALNT15, GFPT2, HAS1, HAS2, HMGA2, HMMR, HS3ST3B1, ID1, ID2, ID3, IRS1, ITGA10, KCNJ15, KIF11, KIF14, KIF15, KIF4A, KNL1, LAPTM5, LDOC1, LMNB1, LMNB2, MAD2L1, MCM10, MCM3, MELK, MET, MGME1, MIS18BP1, MMD, MPP4, MRTO4, NDRG1, NEIL3, NEK2, NETO2, NIBAN2, NOC2L, NRIP3, NRM, NRP1, NT5E, NUMB, NUSAP1, PAICS, PAK1, PBK, PCLAF, PDE7B, PGF, PGK1, PHC2, PHF19, PLAU, PLAUR, PLK4, PLP2, POLD3, POLQ, PRC1, PREX1, PRIM1, PRPS2, PTGER2, PTPN22, PTPRU, PUS7L, RACGAP1, RFC3, RFWD3, SACK1D, SEMA7A, SLC14A1, SLC38A5, SLC6A15, SMAD9, SMAP2, SNRPF, SPC25, SPRY4, SSRP1, STEAP3, SUV39H1, TAGLN2, TFDP1, TMEM107, TMEM256, TOP2A, TPI1, TPX2, TSHZ3, VEGFC, VIM, VRK1, WDFY2, WNT5A, XRCC2

Column: pone.0108411.s009.xlsx-Foglio1-Unnamed_1
Genes (78): ACTA1, ACTN2, AGL, AGO4, AKAP13, ANK2, ANKRD44, ATP1B4, ATXN1, BCL2L11, BHMT2, BLTP3A, C1orf198, CD36, CD58, CDKN2B, CLCN5, DACT1, DCP2, F13A1, FHL1, FILIP1, FOXO4, FRK, FRY, GAB2, GOT1, GUCY1B1, HDAC9, HMGCR, HMGCS1, ICAM1, IFRD1, IGFBP5, ITGAV, ITGB8, ITPR2, JAG1, KLHL24, KLHL28, LIMCH1, LRRN1, LYST, MEF2A, MPP7, MTURN, MYOZ2, PKP2, PLN, PPP1R12B, PRKAB2, PRUNE1, RAB15, RASSF2, RDH10, SC5D, SCD, SETD7, SH3PXD2A, SIPA1L2, SLC22A15, SLC40A1, SLC7A11, SORBS2, SPIRE1, SQSTM1, SSPN, ST6GAL1, STARD5, STK38L, SVIL, TMEM182, TPD52L1, TRAF5, VASH1, VASH2, YPEL2, ZNF106

Column: pone.0108411.s010.xlsx-Foglio1-Table_S7_Potential_validated_targets
Caption: total of 37 down- and 18 up-regulated transcripts in FSHD myogenesis (potentially “validated” target, **Table S7**)  Potentially “validated” targets. List of predicted target genes of miRNAs modulated in FSHD myogenesis, filtered on GSE26061 [9] and GSE26145 [10].(XLSX)  Click here for additional data file
Genes (37): ABCA1, ADIRF, ATOH8, C1orf21, CAPN5, CD44, CDCP1, CENPF, CERK, DCBLD2, ELK3, ETV1, EVA1C, HIP1, HMGA2, HS3ST3B1, IRS1, ITGA10, MMD, NT5E, PDK1, PGK1, PHC2, PREX1, PSD3, PTPRU, RASA3, SLC1A3, SLC7A8, SMOX, SNED1, SPRED1, STC1, TBX3, TIPARP, TWIST1, ZNF395

Column: pone.0108411.s010.xlsx-Foglio1-Unnamed_1
Genes (18): ABLIM1, ACVR2A, ANK2, BLTP3A, C1orf198, CCND2, CDKN2B, DHCR7, FRK, HMGCS1, ITGA11, JAG1, MSMO1, PODN, SCD, SLC7A11, VDR, WARS1
